Gene lists read by software from the paper's tables and supplementary files (Rummagene). Names were converted to human gene symbols, whatever the organism studied; row order is not kept.

Genes (24): CD40, FAS, RELT, TNFRSF17, TNFRSF19, TNFRSF11A, NGFR, TNFRSF8, CD27, TNFRSF21, TNFRSF18, TNFRSF12A, TNFRSF25, TNFRSF1B, TNFRSF4, TNFRSF13B, TNFRSF13C, LTBR, TNFRSF10A, TNFRSF14, TNFRSF9, TNFRSF1A, TNFRSF11B, EDAR
Column: 12864_2025_11451_MOESM1_ESM.xlsx-Sheet1-Table_S1_11_species_used_in_the_phylogenetic_analyses

Paper: PMC11969777
